Paper: PMC9118126
Gene lists read by software from the paper's tables and supplementary files (Rummagene). Names were converted to human gene symbols, whatever the organism studied; row order is not kept.

Column: mmc1.docx-10-GSE39582
Caption: Supplementary data 1
Genes (35): MAST2 ZNF521 E2F6 F5 IFRD2 SRF CREBBP CDK5 UBE2E3 KLF7 ZAP70 BACH1 MAP3K1 EHMT2 PLCG1 EML3 RAB4A SIAH2 CD44 ABCB7 FEZ1 SLC1A6 CCND2 CHRM3 ATF4 BAMBI GPATCH8 TP53BP1 HTATIP2 MICALL1 ARL4C VEGFC ASPH SCAP HSD17B8

Column: mmc1.docx-10-TCGA-COAD
Caption: Supplementary data 1
Genes (35): FEZ1 EML3 RAB4A EHMT2 ISOC1 PNRC1 ABCB7 TARBP1 MIF SIRT1 SIAH2 ALDH3A2 MAST2 UBE2E3 HSD17B8 PLAT TES ADK CSNK2A1 TP53BP1 VEGFC TNFRSF1A GATAD2B PLCG1 ATF4 LOXL1 ALG9 CHRM3 CREBBP DHX8 PPP2R5E ALK ZNF563 MELK BACH1
